Paper: PMC6714440
Source: Rummagene, which extracts columns of genes from supplementary tables. Genes are given as human symbols even where the study used another organism, and not in the table's order.

Column: 13059_2019_1793_MOESM2_ESM.xls-Datasheet_S1-List_of_positively_selected_genes_in_the_ancestral_branch_of_Strigiformes
Caption: systems, efficient circulatory and respiratory systems, and exceptional flight capabilities necessary to capture prey [**2**]  Datasheets S1-S11. Supplementary datasheets supporting the manuscript. (XLS 1689 kb)
Genes (208): ABCC9, ABRA, ACVR1, ADCY9, ADGRA3, AEBP2, AKAP11, AKIRIN2, ANKRD28, ARHGEF4, ARPC5, ARPP19, ARRDC4, ATCAY, AURKAIP1, AVEN, B3GNT2, BATF3, C1QTNF4, CA10, CABLES1, CALHM5, CCDC83, CCDC90B, CD80, CD86, CDH2, CENPQ, CETN1, CFAP58, CGA, CHAF1B, CHST1, CHST10, CIB2, CNP, CNTD1, COL3A1, COTL1, CPB2, CRIM1, CSNK1A1, CTNNB1, CTNNBIP1, CYP27C1, DENND4A, DLAT, DNAAF5, DNAJC21, DNAJC25, DNAJC5, DNAL4, EEF1E1, EPB41L3, EYA4, FAM117B, FAM185A, FARSB, FBXW4, FEZ2, FKBP6, FYN, G3BP2, GABRQ, GEM, GLT8D2, GPATCH1, HAUS2, HAUS8, HDX, IDUA, IFT27, IL13RA1, IL18, IL4I1, IL4R, IMMP2L, IPMK, IRAG1, ITFG1, JDP2, KAT7, KCTD5, LIPI, LLGL2, LMNA, LMX1B, LPCAT2, LZTFL1, MAN2C1, MARCHF4, MASTL, MCAT, MCPH1, MDK, METAP1D, METTL8, MIMS2, MLH3, MMAA, MMRN1, MNS1, MRPL23, MRPS11, MTERF2, MTG2, MTREX, MTRF1, MYL1, MZT1, N4BP2L2, NDUFAF4, NDUFAF6, NDUFB5, NOM1, NPRL3, NSMCE4A, NUP42, NUS1, ORC2, ORMDL3, OSBPL6, PARL, PCLO, PDXK, PITPNA, PLEKHH2, PLPP1, PMPCA, POFUT4, POLR2F, PRPF4, PRPF40A, PSMD13, PTEN, R3HCC1, RBFA, RCOR3, RCSD1, RESF1, RHCE, RPGR, RPS20, RTN1, SCFD1, SCLT1, SEC63, SERHL2, SETDB2, SF3B6, SH2D1B, SHANK2, SHROOM2, SKA2, SKI, SKP2, SLAIN2, SLC30A10, SLC30A5, SMIM8, SMOC1, SNX13, SOD2, SOX30, SRP9, SRSF10, SSNA1, SSR1, STX8, SYCP3, TAF11, TAF1A, TAF1D, TBC1D30, TBX18, TBXAS1, TFAP2C, TFF2, TFRC, TLCD1, TLCD4, TMC1, TRIM25, TRMT10C, TSPAN7, TSPO2, TTLL7, TUB, UBE2E3, UBE2H, UBE3A, USP18, VAMP7, VEZF1, VIT, WDR48, WDR76, WTAP, XKR6, YPEL1, YWHAG, ZDHHC1, ZDHHC13, ZDHHC14, ZEB2, ZER1, ZNF346, ZPLD1

Column: 13059_2019_1793_MOESM2_ESM.xls-Datasheet_S2-List_of_positively_selected_genes_in_the_ancestral_branch_of_Accipitriformes
Genes (128): ACP1, AKR7A2, ANKRD16, ARHGEF10, ARHGEF19, BACE2, BEST1, CAV1, CCDC148, CCDC34, CCNYL1, CCSER2, CD4, CDPF1, CENPC, CENPQ, CEP295, CEP57L1, CEP63, CHST2, CIB2, CLK2, CNOT2, CNOT9, COMMD5, CRELD2, DBF4, DBI, DCLRE1C, DCUN1D4, DEPDC7, DET1, DLX6, ERGIC1, ETAA1, FAM131B, FAM162A, FAM162B, G0S2, GABRQ, GFRA3, GINM1, GLA, GNRH1, GRK6, GTPBP8, GYG1, HACD2, HACE1, HAUS8, HELB, IDE, IFNG, IFNGR1, IL2RB, IMPDH2, IREB2, IVD, KDELR2, KHDC4, LEPROTL1, LGALS2, LRRC17, LRRFIP1, MIPOL1, MKX, MLANA, MRGBP, MRPS22, MSRB3, MTHFS, MTOR, MUC4, NKIRAS2, NMU, NOM1, NUP210, OPA1, ORMDL3, PAIP2, PARL, PARP12, PATZ1, PDZD8, PEX14, POLR1E, POLR2D, PRDM12, PRELID3A, PRKX, RCN2, RESF1, RHCE, SCN3B, SENP5, SETDB2, SFTPA1, SLC2A13, SOD1, SORCS3, SPATA18, SPCS1, ST6GALNAC5, STX6, SUSD3, SYT16, TAPT1, TEX9, TFF2, TFG, THG1L, TMEM100, TMEM182, TMEM52, TMEM9B, TMOD2, TMX4, TRAK1, TRAPPC2, TRIM67, TSPAN2, TTLL11, U2AF1, USP14, VCP, XKR6, ZNF319, ZNF839

Column: 13059_2019_1793_MOESM2_ESM.xls-Datasheet_S3-List_of_positively_selected_genes_in_the_ancestral_branch_of_Falconiformes
Genes (95): AACS, ABTB2, ACBD6, ALB, ALDH1L2, ARHGEF19, ARHGEF7, BID, BLMH, BRD10, CACUL1, CDKN2AIP, CENPC, CENPQ, CENPU, CEP295, CFAP58, CINP, CIZ1, COCH, COPG1, COX7A2, DIABLO, DMRT2, DOCK10, DRD5, DVL1, ETAA1, FAM222B, FARP1, FBXO15, FBXO22, GFRAL, GUCD1, HEY1, HORMAD2, ISM2, ITGA9, KCNQ1, KIAA1549, KIF16B, KIF18A, KNL1, LMAN2, LRRFIP1, MAK16, MAN2C1, MED21, MGP, MIS18BP1, MRPL32, MRPS11, MYEF2, N4BP2L2, NOC2L, NPTX2, NT5E, OARD1, ORC1, PAIP1, PCTP, PHLPP2, PPP4R1, PSCA, PTGFRN, PUS7, RAD23B, RGS17, RHAG, RHCE, RNF17, RPGR, RTCA, SDC1, SFTPA1, SKA2, SKA3, SLC26A4, SMARCE1, SOX30, SVOPL, TADA1, TFCP2L1, TMEM254, TMEM69, TSPAN2, TSPAN5, TSPO2, TXLNG, UBR7, UMOD, XRN1, YTHDF3, YWHAG, ZNF518A

Column: 13059_2019_1793_MOESM2_ESM.xls-Datasheet_S4-List_of_positively_selected_genes_in_chuck-will_s-widow
Genes (117): ACBD7, ALCAM, ANKRD28, BASP1, C1QTNF4, CALHM5, CBFB, CCDC90B, CDC37L1, CEP55, CKAP5, CLIP1, COL3A1, COPS3, CPB2, CPLX4, CRIM1, CYB5A, CYP27C1, DLAT, DNAJC11, DNAJC25, DNAJC8, ELOC, ETF1, EYA4, FAM117B, FBXL4, FHL1, FKBP6, GABRQ, GGACT, GPR180, GRHL3, GTF3C6, HABP2, HAUS8, HEG1, HEPACAM2, HGFAC, IFT27, IMPA2, LDB3, LNP1, LZTFL1, MAP7D3, MBD5, MTREX, MTRF1, NSMCE2, NXT2, ORMDL3, OSBPL6, OTULINL, OXCT1, PCLO, PKIG, PLA2G7, PLEKHH2, PPP6C, PRKAB2, PRPH2, PSMB7, RAC2, RCOR3, RNF11, RNF150, RNH1, RP1, RPAIN, RPS20, RS1, RTN4, SDHA, SEC63, SEPTIN8, SEPTIN9, SHROOM2, SKI, SKP2, SLC25A29, SLC46A3, SMC6, SMIM8, SNX13, SOD1, SORBS1, SORCS3, SPINK7, SYT11, TAF1A, TAF1D, TCOF1, TECPR1, TEX10, TFAP2C, TGM4, TIAM2, TM4SF18, TMC1, TRAK1, TRIM25, TRMT10A, TRMT10C, TRMT13, TRMT1L, TTLL5, TXNDC12, UBE2F, USP33, USP7, VIT, WDR26, WDR48, ZBTB26, ZNF804B, ZPLD1

Column: 13059_2019_1793_MOESM2_ESM.xls-Datasheet_S5-List_of_positively_selected_genes_in_brown_kiwi
Genes (225): ABCD2, ABRA, ABTB1, ACP1, AIFM1, ANKDD1A, ANKRD1, ANKRD42, ANKS3, ARHGEF39, ARHGEF4, ARHGEF6, ARL6, ARPP19, ARRDC3, ASTN1, ASZ1, ATMIN, ATP6V0C, AVEN, B3GNT2, B4GALT6, BATF3, BNC2, C8A, CABLES1, CALHM5, CAPN10, CAPZA1, CARNMT1, CBX1, CCDC83, CCT4, CD80, CD86, CENPQ, CETN1, CFAP58, CFL2, CGA, CHMP4C, CNP, CNTD1, COMMD1, COQ7, COTL1, CRIM1, CSNK1A1, CUL1, DDI2, DENND2D, DGKQ, DHFR, DISP3, DNAJC25, EDF1, EEF1B2, EEF1E1, EGR1, EMILIN3, EPS15, ERCC6L2, F13A1, FAF2, FAM185A, FAM76A, FAT2, FCHO2, FGF20, FGF9, FGFRL1, G3BP2, GCSH, GFM2, GLA, GMNC, GOT2, GPR20, GRXCR1, H4C4, HAUS2, HAUS8, HCCS, HDAC3, HDX, HHIPL1, HNRNPM, HS3ST1, IDO2, IFT27, IL13RA1, IL18, IL22RA2, IL4I1, IMMP2L, IPPK, KCNK13, KCNQ5, KCNS3, KIAA1143, KLHL12, KLHL26, LIPI, LMNA, LZTFL1, MACO1, MAPT, MCPH1, ME3, MED27, METTL8, MIER2, MIMS2, MINAR1, MIPEP, MLH3, MRPL23, MRPS11, MTFR1L, MTG2, MUC4, MYL1, N4BP2L2, NDUFAF4, NDUFB5, NFXL1, NPR3, NPRL3, NRG1, NSMCE4A, NTSR1, NUP88, PATJ, PDLIM3, PDZD8, PHF21B, PLPP1, PLPP7, POLE3, PPP2R5C, PPP3CA, PRDM12, PRPF4, PRPF8, PSEN1, PTAFR, PTCH1, PTGES2, RAG1, RBBP5, RBFA, RC3H2, RCSD1, RESF1, RHCE, RMI1, RNF25, RPF1, RPS20, RPS23, RPTOR, RRP15, SAMD13, SAMD4A, SCAF11, SEMA4D, SETD1B, SETD9, SGCZ, SGTA, SH2D1B, SH3BGRL3, SHANK2, SHOC2, SKA2, SKP2, SLC16A14, SLC39A8, SLC8A3, SMIM8, SNAP25, SNED1, SNRPC, SNX10, SNX8, SOX30, SPSB4, SPTLC1, SRP9, SRSF10, SSNA1, SVOPL, SYCP3, TAF11, TAF1A, TAF1D, TBXAS1, TEX11, TFF2, TFRC, TLCD4, TMED5, TMEM106B, TMEM14C, TRAF4, TRIM25, TRMT10C, TSLIG3A, TSPO2, UBE2E3, UBE2H, USP18, USP35, VAMP7, VPS29, WDR1, WDR36, WNT8A, WTIP, ZC3H12B, ZDHHC1, ZNF319, ZNF407, ZNF512B, ZNF609

Column: 13059_2019_1793_MOESM2_ESM.xls-Datasheet_S6-List_of_genes_showing_a_high_level_of_GC3_biases_in_the_raptors
Genes (91): ADGRG1, AGBL4, BCL11B, BEGAIN, C1R, CACNG5, CALHM1, CASQ2, CBX6, CCDC191, CCN1, CCNY, CHST1, COLEC10, CREB5, CRYAA, DCAF5, DERL1, DIPK1C, DIRAS2, DLC1, DPCD, ENO2, EXOC8, F13A1, FABP7, FAM163A, FERD3L, FEZ2, FIGN, GALR1, GAP43, GPLD1, GTPBP6, HAO2, HECTD3, HES6, HGD, HNRNPU, HSD17B2, HTATIP2, IFFO1, IFT70A, INS, IRX1, ISM2, ISOC1, KCTD5, KIF26B, LDLRAD1, LEFTY2, LIG4, MAP3K20, MAPK1, MAPK8IP1, NANOG, NGB, NUAK1, OLIG3, PCDH20, PHC1, PIGC, PIK3IP1, PLAAT1, POPDC2, PROX1, PTDSS1, PTPMT1, RAG2, RHOU, RHOV, RPS17, RUVBL1, SCLY, SCNN1A, SLC16A1, SLC7A1, SLC7A14, SLITRK1, SNAP25, SOX3, TBXT, TMEM169, TMEM45A, TNS3, TPBG, TSSC4, TYR, UPK1B, USP35, VIT

Column: 13059_2019_1793_MOESM2_ESM.xls-Datasheet_S7-List_of_genes_showing_a_high_level_of_GC3_biases_in_the_nocturnal_birds
Genes (152): ADAP2, ADIPOQ, AEN, AK5, ALDH6A1, AMD1, ANKDD1A, AP2M1, APOD, ARHGAP1, ARHGEF1, ASNSD1, ATP6V0B, ATXN1L, BCS1L, BICDL1, BTBD3, CAV2, CCDC181, CCDC191, CCDC83, CFAP44, CHPF2, CLDN2, CLDND1, CLTRN, CMSS1, COMT, COPS7B, CREB3L1, CTLA4, DDX1, DDX27, DOCK8, DPM2, DPT, EIF2S1, EYA4, FBXL15, FBXO2, FUBP3, G2E3, GALNT16, GCOM1, GEMIN4, GOT2, GPAT4, GPR161, GSTZ1, HAT1, HEMK1, HENMT1, HEPH, HIBADH, HNRNPAB, HOXD11, INHBA, INIP, IP6K1, IRX1, IST1, IVNS1ABP, JAKMIP2, KBTBD4, LDHA, LIN54, LNP1, LYVE1, MAD2L2, MAFG, MC4R, MCM10, MED8, MGST3, MIER2, MKRN1, MORN3, MSMO1, MUSK, MYADML2, MYL1, NFRKB, NGEF, NPHS2, NRSN1, NTMT1, NUP214, NUP37, OIT3, OTUD4, PALS1, PATZ1, PCYT2, PLA1A, PLEKHB2, POMGNT2, PPM1B, PPM1K, PPP2R3B, PSMD2, RAB9B, RAG2, RBM25, RDH12, RGS9BP, RIOK3, RNF126, RPAP1, RXFP3, SAMD13, SCARB1, SEC62, SERPINI1, SETD1B, SFR1, SLC16A1, SLC23A3, SLC25A25, SLC67A2, SLC68A1, SLC7A13, SLITRK1, SLITRK4, SMARCB1, SNAPC3, SNRPD1, SOBP, TAF7, TAT, TBX19, TCP11L2, TFRC, TLCD1, TM4SF1, TMEM169, TMEM184A, TMEM68, TNFRSF19, TOR1AIP2, TRH, TRPS1, TSPAN18, TSPAN9, TSPO, TSSC4, UBAP1L, UMOD, WDR3, ZNF319, ZNF821, ZNF839, ZNRF3

Column: 13059_2019_1793_MOESM2_ESM.xls-Datasheet_S8-Differentially_expressed_genes_in_Strigiformes
Genes (382): ABCF3, ABHD5, ABHD6, ABRAXAS1, ACBD6, ACOT8, ACOT9, ADAP2, ADI1, AKAP11, AKR7A2, ALDH18A1, ALDH9A1, ANAPC10, ANKRD27, ANKS1A, AP4B1, AQR, ARFIP1, ARIH2, ARL15, ARL6IP4, ASCC2, ASTE1, ATF4, ATOSA, AURKAIP1, AZI2, BAG4, BAZ1A, BECN1, BET1, BLMH, BMF, BPGM, BPNT1, BTAF1, BTBD9, BZW1, CARNMT1, CARS1, CASP2, CCDC171, CCDC51, CCDC71, CCNG1, CCNH, CCT3, CD82, CDC14A, CENPT, CEP290, CEP70, CHM, CILK1, CLEC16A, CLSPN, CMTR1, COA7, COMMD8, COQ6, CPSF6, CRAT, CRISPLD2, CRYL1, CRYZ, CSTF1, CTSV, CTSZ, CUL3, CYLD, CYSTM1, DBF4, DCAF17, DDX20, DEAF1, DEK, DHRS7, DHX29, DHX30, DMTF1, DNAJC10, DNAJC9, DRAM1, DRG1, DYNC1H1, E2F3, EAF1, EAPP, EEF1E1, EEFSEC, EEIG2, EIF3J, EIF5B, ENOPH1, ERLEC1, ERRFI1, EXD2, FAAH2, FAM219A, FAM32A, FAM76A, FARSB, FASTKD3, FBXL15, FBXL18, FBXW8, FIG4, FLOT2, FOXRED2, GAB1, GABARAPL1, GALK2, GAN, GCN1, GDE1, GEMIN8, GGCT, GGNBP2, GINS3, GLOD4, GLRX2, GOLM2, GRPEL1, GTF2A1, GTF2B, GTPBP8, GYG1, HARBI1, HDAC11, HEATR5B, HEBP1, HECTD3, HEXD, HINFP, HMBS, HMGB3, HSPA13, HYCC2, IDE, IFRD1, IFT70A, IFT74, IKBIP, IL2RG, IL4R, ING1, INTS11, INTS13, INTS4, IPO13, IRAK4, JADE1, KCTD6, KIF3A, KLHL22, KMT2A, KPNA1, KPNB1, LAS1L, LCA5, LIG4, LMBRD2, LMO2, LMTK2, LONRF1, LRIG2, LRP12, LRWD1, LY75, M6PR, MAP3K14, MAPK6, MARCHF7, MCAT, MDM4, METAP2, MFAP3, MFSD1, MICALL1, MICU1, MIF4GD, MKRN2, MLH1, MLST8, MON1A, MRPL21, MRPL30, MRPL32, MRPL45, MSANTD4, MTFR1, MTFR2, MTG2, MTPAP, MTRR, MYD88, NADSYN1, NANS, NAP1L4, NBEAL1, NCBP1, NCDN, NDFIP2, NDUFA5, NDUFB9, NFRKB, NFYB, NOA1, NOAZFP, NPC1, NPC2, NPL, NR3C1, NSMAF, NSUN6, NUP155, NUP35, NUP43, OTUD3, OXSM, PACC1, PAK1IP1, PCMTD2, PDCL, PDP2, PEBP1, PEDS1, PER3, PGAP6, PHF11, PHF20L1, PHLPP2, PIGU, PLA2G6, PLPP7, POLDIP3, POLR1C, POLR1E, POLR2F, POMP, POU2F1, PPIL4, PPM1F, PPP1R26, PPP1R7, PPTC7, PRDM10, PRDX4, PRRC2B, PSIP1, PSMA6, PSMA7, PSMD12, PSMD3, PSMD7, PSMF1, PTGER4, PTPN2, PTTG1, PWWP2B, RAB27A, RABEP1, RABL6, RAD51C, RAN, RARS1, RBBP5, RBM25, RC3H1, RCN2, REEP5, RFC3, RIOK1, RIPK1, RNF13, RNF166, RNF170, RNF25, RNF38, RP2, RPF1, RPF2, RPS16, RRP7A, RSRC1, RUBCN, RUVBL1, SAP30L, SASS6, SCAI, SDR16C5, SEPHS1, SERINC1, SESN1, SETMAR, SETX, SGMS1, SIRAL1, SKIC3, SLC17A5, SLC25A19, SLC25A44, SLC30A10, SLC30A5, SLC30A6, SLC37A3, SLC38A2, SLC39A6, SLC39A9, SLF2, SLK, SMC6, SNX19, SPDL1, SPICE1, SREBF2, SRFBP1, SRSF11, SSR1, SSRP1, ST8SIA4, STK17A, STRADA, STX7, STXBP5, SURF1, SURF4, SUSD3, TAB1, TADA1, TAF3, TAF5L, TATDN1, TCTN1, TECPR2, TERF2, TFAM, THAP5, TIMM17A, TIMM22, TJAP1, TMCC1, TMEM106B, TMEM115, TMEM165, TMEM184C, TMEM186, TMEM69, TMF1, TOMM70, TP53INP1, TRAPPC10, TRIM25, TRMT13, TRMT5, TTC3, TTF2, TTL, UBE3C, UBQLN4, UMPS, UQCRB, VPS53, WDR11, WDR12, WDR25, WDR4, WFS1, ZC3H14, ZC3H15, ZCCHC10, ZDHHC6, ZFAND3, ZFP91, ZNF106, ZNF236, ZNF346, ZNF592, ZNRF3, ZSWIM8, ZZZ3

Column: 13059_2019_1793_MOESM2_ESM.xls-Datasheet_S9-Differentially_expressed_genes_in_Accipitriformes
Genes (296): ABCD4, ABHD12, ABRAXAS1, ACAA1, ACOT8, ADK, AGL, AK6, AKR7A2, ALDH18A1, ANAPC10, AOC3, ARHGEF12, ARIH2, ARNT, ASNSD1, ATF6, ATF7IP, ATP2C1, AZIN1, BAMBI, BAP1, BAZ1B, BCS1L, BET1, BLMH, BRWD3, BSG, BTF3, C2CD5, CCDC14, CCDC77, CCNYL1, CCT6A, CCZ1, CDC42BPB, CDC50A, CDV3, CEP128, CEP295, CEP83, CEP95, CFL2, CGGBP1, CGRRF1, CHCHD6, CHSY1, CIAPIN1, CKAP2L, CLCC1, CNIH1, CNTRL, COG7, COMT, CPD, CRISPLD2, CRYM, CSE1L, CTNS, CTSH, D2HGDH, DARS2, DBF4, DCAF5, DCAKD, DDB2, DDX20, DDX52, DICER1, DLST, DNAJC21, DNAJC9, DPH5, DPP8, DRG1, DSCC1, E2F3, EDC4, EDEM2, EEF1D, EEIG2, EFTUD2, EIF4ENIF1, EMC2, ERP29, ETFBKMT, EXOC1, FAM168B, FAM204A, FAM219A, FAM222B, FAM234B, FARS2, FASTKD2, FBXL17, FBXL5, FEM1B, FEZ2, FYCO1, GAB1, GCNA, GEMIN8, GGCT, GIN1, GLOD4, GOPC, GPATCH2L, GPR180, GSTO1, GTF2A1, GTPBP4, GUCD1, H4C15, HACE1, HCFC2, HDAC8, HIC2, HMGCL, HYCC2, IBA57, IDI1, IFIT5, IFT74, IKZF5, IQCE, ITFG2, ITGAV, JOSD1, KCTD20, KIAA0586, KIAA0930, KLF3, KLHDC10, LIG4, LITAF, LPIN2, LRP12, LRRC59, LSG1, LUZP1, MADD, MARCHF2, MCAT, MFF, MGAT4C, MGME1, MITD1, MNAT1, MRPL19, MRPL3, MSANTD4, MTFR2, MTIF3, MTRR, MTX2, NAA20, NAP1L1, NAXE, NBAS, NCF1, NDRG1, NDUFV3, NELFB, NHERF2, NOLC1, NRP1, NSA2, NSUN5, NTHL1, NUB1, NUP107, NUP37, NXPE3, ORC6, OTUD6B, PACC1, PAIP2, PALS1, PARK7, PCMTD2, PCNT, PDCL, PDCL3, PDK3, PHF11, PIKFYVE, PINK1, PIP4K2A, PLCB2, PLEKHB2, PLSCR1, PM20D2, POC5, POLH, POLR1A, POLR1F, POLR3H, POMGNT1, POMK, POU2F1, PPP1R26, PPP2R3C, PPP6R3, PRCC, PSMB4, PSMF1, PTGR3, PUS1, RAB27A, RABEP1, RAI2, RBFA, RBM25, RBM34, RBMS1, RDH14, RECQL, RER1, RERE, RESF1, RFWD3, RIC1, RIT1, RNF144A, RNF34, RNPC3, RPA1, RPA2, RPL27, RPL32, RPL8, SACM1L, SAMD9L, SASS6, SEC62, SEH1L, SGCB, SHPRH, SLC10A4, SLC25A29, SLC43A2, SLC9A1, SMG7, SMPDL3B, SMU1, SNAPC1, SNRNP40, SNRPD1, SNX13, SPDL1, SPICE1, SPPL2B, SRF, ST3GAL6, STRAP, SUPT20H, TAF2, TANK, TATDN1, TBC1D20, TBC1D9B, TCEANC2, TELO2, THYN1, TMCC1, TMEM106B, TMEM175, TMEM186, TPRA1, TRAF2, TRMT1L, TRNT1, TRPC3, TYW3, UAP1L1, UBE3C, UMPS, URB2, USP1, USP22, USP48, UTP14A, VPS50, WDR37, WDR45B, WDR89, WRAP73, YARS2, YEATS4, ZCCHC8, ZDHHC20, ZDHHC6, ZFAND3, ZNF346, ZNF618, ZYX

Column: 13059_2019_1793_MOESM2_ESM.xls-Datasheet_S10-Differentially_expressed_genes_in_Falconiformes
Genes (614): ABCD4, ABCF3, ABHD10, ABHD13, ABHD6, ACAA2, ACBD6, ACOT9, ACOX3, ACP6, ACSF3, ACSS2, ACVR1B, ADI1, ADNP2, AEN, AFF1, AGGF1, AIMP1, AKAP17A, ALKBH8, AMFR, AMOT, ANGEL2, ANKRD27, ANKRD49, ANKS3, ANO10, ANXA1, AP3M1, APH1A, ARFGAP1, ARFGAP2, ARHGAP1, ARID2, ARL1, ARL15, ARL3, ASNSD1, ASPSCR1, ATF4, ATG4A, ATP2C1, ATP6V0A1, ATP7B, ATPAF1, ATXN7, AVL9, BAG1, BAP1, BBS7, BCCIP, BCDIN3D, BCL10, BCLAF1, BEND7, BIVM, BLZF1, BNIP1, BOK, BORA, BRD10, BRIX1, BRWD3, C1D, C1GALT1C1, C2CD2L, CAMLG, CANT1, CARS1, CASP2, CASP8, CBLL1, CBR1, CCDC12, CCDC14, CCDC50, CCDC51, CCDC59, CCDC82, CCNB3, CCNE1, CCNG2, CCNI, CCT2, CCT4, CD82, CDADC1, CDC16, CDC50A, CDC5L, CDK5RAP1, CDV3, CEBPG, CEBPZ, CENPT, CEP128, CEP290, CEP57, CEP70, CERS3, CETN3, CFAP20, CFAP251, CFDP1, CFL2, CGGBP1, CHAMP1, CHMP1A, CHMP6, CHUK, CILK1, CINP, CIRSR, CKAP2L, CLCN6, CLNS1A, CNIH1, CNOT2, CNOT4, CNOT9, CNPY3, COA7, COMMD1, COMT, COPS8, COQ6, CPD, CPT2, CREBL2, CRIPT, CRYZL1, CSE1L, CTSB, CUL3, CUTC, CWF19L2, D2HGDH, DAPK1, DARS1, DCAF5, DCAKD, DCTN5, DDB1, DDB2, DDRGK1, DDX24, DDX47, DECR1, DEGS1, DFFA, DGKQ, DHX37, DIMT1, DIS3, DISP1, DMTF1, DNAJC11, DNAL4, DNASE1L3, DOLK, DPAGT1, DRG2, DSCC1, DTX2, DYNC1H1, EBNA1BP2, EDEM1, EGR1, EHBP1, EIF2S3B, EIF3H, ENO1, EPS15, ERI1, ETNK1, EXD3, EXOG, FAAH2, FAM114A2, FAM53A, FAR1, FARSB, FBRSL1, FBXO21, FBXO33, FBXO7, FICD, FKTN, FOXK2, FUBP3, GAB1, GALK2, GAPDH, GART, GBE1, GCLM, GCOM1, GEMIN8, GFI1B, GGA3, GGNBP2, GGPS1, GIN1, GK5, GLT8D1, GMFB, GOLGA3, GOLPH3, GPALPP1, GPATCH11, GPATCH3, GPN3, GPR183, GSTO1, GSTZ1, GTF2B, GTF2I, GTF3C3, GTF3C6, GTPBP10, GTPBP8, GYG1, HAT1, HCCS, HDAC8, HDGFL3, HDLBP, HELB, HELQ, HERC1, HERC2, HERPUD1, HM13, HMBOX1, HNRNPA3, HPRT1, HPS5, HSD17B12, HSDL1, HSPA5, IARS1, IDE, IDH1, IFIT5, IFNAR2, IFT70A, IKZF5, IMMT, INTS14, IP6K2, IQCE, IRAK4, ISY1, ITGA6, ITGAV, JOSD1, KCMF1, KCTD6, KDM2A, KLF2, KLHL22, KLHL24, KMT2A, KPNB1, LARGE2, LARP7, LDLRAD4, LGALS8, LGMN, LMBRD2, LONP2, LONRF3, LPP, LRIF1, LRRC42, LRRC57, LRRC59, LY75, LYAR, LYST, MAD1L1, MADD, MAP4K5, MAPK6, MARCHF8, MARS2, MBD4, MCFD2, MCUB, MDH1, MED10, MED4, MESD, METAP2, METTL16, METTL9, MFSD11, MFSD8, MGAT5, MGME1, MIA3, MIMS1, MMUT, MPHOSPH8, MRPL18, MRPL19, MRPL22, MRPL3, MRPL39, MRPL41, MRPL45, MRPL48, MRPS17, MRPS18C, MRPS5, MSMO1, MTHFR, MTIF3, MTOR, MTPN, MTREX, MYCBP2, NAA60, NADK2, NANP, NBEAL1, NCAPD2, NCF1, NDFIP2, NDUFAF1, NDUFS4, NDUFV3, NEDD1, NFYC, NOL8, NOLC1, NONO, NOP16, NPAT, NRDC, NSL1, NSMCE4A, NSRP1, NSUN5, NSUN6, NTAQ1, NUP205, NUP35, NUP42, NUP88, NVL, OGFOD2, OGFOD3, OLA1, OPA1, ORC1, ORC6, OSBPL1A, OSER1, OTUD4, OTULIN, OXSM, PANK4, PARP9, PCGF3, PCGF5, PCNP, PCNT, PCYT2, PDCD6, PDCD7, PDHA1, PDIA6, PDK3, PDP2, PDZD8, PEBP1, PFDN4, PICK1, PIGW, PINK1, PINX1, PKD2, PLA2G6, PLCB2, PLEKHA3, PLEKHJ1, PLEKHM1, PLPBP, PNISR, PNRC1, PNRC2, POC1A, POLA1, POLH, POLR1E, POLR3F, POLR3H, POMGNT1, POMGNT2, POP1, POP4, PPM1F, PPP1R13B, PPP1R2, PPP1R8, PPP3CA, PPRC1, PRKAA1, PRKACB, PSIP1, PSMA3, PSMD2, PSMD7, PSME4, PSMG1, PTRH2, PTTG1, PUF60, RAB33A, RAB9A, RAD18, RASA1, RBFA, RBM12B, RBM22, RBM48, RBMS1, RCL1, RCN2, RELL1, RERE, RESF1, RFC3, RHBDF2, RIOK1, RLF, RLIM, RMDN3, RNF130, RNF139, RNF14, RNF141, RNF146, RNF20, RNF6, RNPS1, RP9, RPA2, RPAP3, RPIA, RPL10A, RPL32, RPL5, RPL6, RPP30, RPS10, RPSA, RRBP1, RRN3, RSBN1L, RUBCN, RUFY1, RWDD2B, SACM1L, SAP130, SAV1, SAXO6, SCAF8, SCARB2, SCLT1, SCRN3, SENP5, SETMAR, SFXN4, SGCB, SIRAL1, SIRT1, SLC10A4, SLC25A51, SLC30A6, SLC37A3, SLC38A12, SLX4, SMARCA2, SMPDL3B, SNAPC3, SNRNP35, SNRNP48, SNX17, SNX20, SNX27, SOD1, SP3, SP4, SPAG9, SPNS3, SPTY2D1, SREBF2, SSR3, SSRP1, ST3GAL6, ST6GAL1, STAM, STX7, SUPV3L1, SURF1, SYNE1, SZT2, TACC3, TAF15, TAF2, TAF3, TBC1D14, TBC1D9B, TBK1, TBL3, TCEANC, TCEANC2, TCF7L2, TCOF1, TCTN1, TDRD3, TENT4B, TERF2, TEX10, TFIP11, THADA, THAP1, THOC7, TIAM2, TIPRL, TIRAP, TMEM126A, TMEM41B, TMEM64, TMEM69, TMEM70, TMEM87A, TMEM9B, TMTC3, TNIP1, TNIP2, TOB1, TOE1, TPT1, TRAF7, TRAPPC2, TRAPPC6B, TRDMT1, TRIM37, TRIT1, TRMT10C, TRMT13, TRPV2, TSG101, TSPAN3, TTF1, TTF2, TTLL12, TTYH3, TUBGCP2, TUBGCP3, TUBGCP5, TVP23B, TXLNG, TXNDC12, TXNL4B, UAP1L1, UBALD1, UBASH3B, UBE2N, UBR2, UQCC1, USE1, USP19, USP7, UTP23, UVRAG, VAC14, VPS26C, VPS53, VTA1, WAC, WBP11, WDR12, WDR19, WDR36, WDR59, WIPI1, XPO7, YLPM1, YWHAQ, ZBTB2, ZBTB35, ZBTB38, ZC3H11A, ZC3H7A, ZCCHC2, ZFAND1, ZFP91, ZFX, ZMIZ1, ZMYND8, ZNF142, ZNF451, ZNF568, ZNF618, ZNF821, ZNF830, ZNF831, ZNHIT6, ZNRF3

Column: 13059_2019_1793_MOESM2_ESM.xls-Datasheet_S11-Differentially_expressed_genes_in_raptors
Genes (312): ABI1, ACKR3, ACP2, ADAT2, ADPRS, AFG1L, AGBL4, AGL, ANAPC16, ANGEL2, ANKRD46, ANKRD54, ANO5, AP4E1, ARL14EP, ARL3, ARL6IP4, ASTE1, ASXL1, ATF6, ATOSA, B3GNT2, BCAP29, BCAS3, BCL6, BCOR, BEND7, BIRC2, BLZF1, BPNT1, BUB3, BZW1, C1D, CANT1, CBFB, CCDC107, CCDC127, CCDC82, CDC42BPB, CDK17, CDK7, CDKN1B, CENPQ, CEP120, CFAP251, CHP1, CISD1, CLK2, CLSPN, CLUH, COMMD8, CPEB4, CRIPT, CRISPLD2, CSNK2A1, CTSV, CUTC, CYB5A, CYSTM1, DARS1, DDB2, DDX46, DEK, DFFB, DGCR2, DHX30, DHX37, DLD, DNAJB9, DOP1A, DUS1L, EDEM2, EEF1A1, EEF2, EGR1, EIF4G3, ELOC, ELOVL5, ENO1, ERLEC1, ERP29, EVI5, FAM114A2, FAM161B, FAM234B, FBXO9, FIG4, FLOT2, FYCO1, GAPDH, GBE1, GID8, GINS3, GLE1, GNPTAB, GOLM2, GPATCH11, GPCPD1, GPN2, GPR107, GRAMD2B, GTF3C3, HADH, HARBI1, HDC, HERPUD1, HMGB3, HMOX2, HOOK3, HPRT1, HSD17B4, HSPA13, IARS2, IDH1, IDH3A, IDI1, IFNAR2, IFRD1, IL15, IL4R, INTS13, INTS9, ISCA2, KCNRG, KDM1B, KIAA0586, KIAA2013, LAS1L, LATS1, LDHB, LDLRAD4, LGMN, LONP1, LONP2, LONRF1, LRRK2, LSM4, LYAR, LYSMD2, M6PR, MAEA, MAP3K20, MARS2, MBD4, MCFD2, MDM2, MDM4, MED7, METTL16, MICAL3, MIER2, MKRN2, MLF1, MMAA, MPC2, MPHOSPH10, MRPL17, MRPL30, MTERF3, MVB12B, MYNN, NAB1, NABP1, NADK2, NAXE, NDFIP1, NDUFA10, NDUFA5, NDUFS1, NDUFS4, NDUFS7, NELFB, NFE2L2, NFRKB, NFYB, NME7, NOA1, NOP16, NR3C1, NRF1, NRP1, NSL1, NSMCE4A, NUB1, NUP43, OGA, OLA1, OPA1, OSBPL1A, OTUD4, OTUD6B, OXCT1, PACSIN2, PAIP2, PANK4, PAQR3, PARK7, PCID2, PEDS1, PEF1, PHACTR4, PHF20L1, PHLPP2, PISD, PLAG1, PLEKHA3, PLEKHF2, PM20D2, POLA1, POMGNT2, PPIG, PPM1D, PPP6R3, PRKRIP1, PRPF8, PSMA3, PSMA7, PSMB7, PSMD1, PSMD11, PTRH2, RBM12B, RBM38, RBM48, RBM8A, RCL1, RGS2, RIC1, RIT1, RNF130, RNF14, RNF25, RNF34, RO60, RPS10, RPS6KA5, RRAGC, SACS, SAV1, SCAF11, SCLT1, SCRN3, SDHA, SDR16C5, SEPHS1, SH3BP5, SLC10A4, SLC25A37, SLC2A3, SLC38A2, SLF2, SMARCA2, SMARCAL1, SMS, SOD1, SP4, SPG11, SPNS3, SPPL2A, SRI, STRADA, SUCLA2, SUMF1, TADA1, TAF5L, TCEANC, THAP12, THG1L, THUMPD1, THUMPD3, TIMM17A, TIMM23, TM2D3, TMED5, TMEM106B, TMEM201, TMEM64, TMF1, TMLHE, TNFRSF21, TP53INP1, TPRA1, TPX2, TRAF6, TRAM1, TRAPPC10, TRAPPC2, TRIM24, TRMT10C, TRMT11, TSN, TXN, TXN2, U2SURP, UBA2, UBE2K, UBOX5, UFL1, UQCRC2, URB2, USE1, WDR37, WDR47, XIAP, XRN2, YBX1, ZBTB26, ZBTB38, ZFYVE19, ZNF318, ZNF622, ZNF639
